Paper: PMC9268372
Gene lists read by software from the paper's tables and supplementary files (Rummagene). Names were converted to human gene symbols, whatever the organism studied; row order is not kept.

Column: molecules-27-04036.nxml--Unnamed_0
Caption: levels in lung tissues 4 h after LPS administration relative to the control group (**Table 1**)  Lung cytokine levels (normalized to total protein content, pg/mL, mean (SD), * p < 0.05 vs. CON4/6h, ** p < 0.05 vs. LPS(5)4/6h)LIXCXCL2CCL5CXCL10IL-1βIL-6
Genes (5): CCL5 CXCL10 CXCL2 IL1B IL6
